Paper: PMC13575156 (part 17 of 18)
Source: Rummagene, which extracts columns of genes from supplementary tables. Genes are given as human symbols even where the study used another organism, and not in the table's order.

Column: 42003_2026_10802_MOESM9_ESM.xlsx-tsOSVZ_e28vse37_results-Unnamed_11
Genes (1173): SLC2A13, ARRB1, C1QL1, FAM3C, GUCY1B1, LZTS3, HCRTR2, SGCD, QRFPR, SDK2, KCNN2, PRICKLE1, NR3C2, CYS1, USP25, QDPR, GJA1, ATP9A, CPNE4, TMC4, SLC38A3, FREM2, MSANTD1, GLDN, PLAAT3, MAP9, SGSH, HCN3, SEZ6L2, GPNMB, ARID5A, CDS1, TMEM132B, FAM135B, HTR1B, OSCP1, DSC2, ADGRB3, CPLX3, MOB3C, PTPRZ1, HSPB8, GYG1, TSPAN1, GAS7, DTX4, NDRG1, RNF144B, FRZB, B3GNT7, AFG2A, STXBP5L, SLC6A7, HGF, KIF5A, SERTM1, WDR86, TTC22, CRH, ANKRD55, LYRM1, PDE1A, PPP1R14C, AP5B1, SHTN1, CCDC74B, CAPN5, EPHA10, CX3CL1, LAPTM4A, SYT9, ACADSB, PDK4, SERPINA1, JAKMIP3, EDNRB, UBE2E2, ABCC8, GABRA4, S100A13, LRP1B, CD9, TMIE, RNASEL, LMO7, GABRA1, FAM131C, TAFA5, PDZD4, SPP1, TTLL10, KCNJ11, VCAN, CPAMD8, PRRG3, NCAM1, KCNK1, LMO3, ZDHHC23, SLC9A6, KCNA4, GTPBP3, EPB41L1, ENDOD1, TMEM260, USH1G, HS6ST3, SLC35F2, NACC2, GALNT18, B4GALT4, NPTX1, WFDC2, OLFM2, SNX13, SEL1L3, ITM2C, UNC5C, CHD5, ITIH5, RBM24, CLDN3, SYN1, CPNE6, TRIL, TLL1, RTN4RL1, KY, HTR5A, SNX10, LGI2, GPR155, PHYHIP, CEP126, EPN3, IQGAP2, NETO1, ADORA3, PAQR9, RAB36, SCN2A, PFKFB1, TICAM2, BRINP1, SDC2, SASH1, RSAD1, ADRB1, NKIRAS1, ATP6V1E2, OSBPL10, SLC14A1, CDC42EP2, CST3, SLC44A1, PTPRT, CASKIN1, ZFHX4, FBLIM1, KCNMA1, FBXO4, SEMA3E, REEP2, SIRPA, PRR5, STYK1, GPC5, DSCAM, CTSB, PPFIBP2, SPAG17, GDF10, ARHGEF17, RRAGD, GABBR2, PIK3R1, NCAM2, SCG5, SPON1, GFAP, CRTAC1, HS3ST1, SLC19A3, FAM135A, SATB2, PURA, ZBTB20, SNX7, CLEC2L, CSF1R, LAMP3, TNR, HRH1, DES, DPYD, MAL2, NCF2, KLK5, ZBTB4, FAM81A, TFPI, SYNPO2, CAMK1, SLC35F3, PRRT1, CLDN1, PRKCQ, FASTKD2, RTN1, CHST6, ALKBH8, LARP6, CHN2, FAM169A, PFKP, FGFBP3, PPP2R2C, ZNF232, AGPAT3, F3, CHMP2B, SLCO4A1, SPOCK3, ITPR1, FRMD6, HRH3, GPR37, ALDH1L1, CRYM, TNFRSF11B, TTC9, PCMTD2, GNAO1, HIVEP2, ST8SIA5, PTPRD, HS3ST2, TSC22D4, EFEMP1, CFAP61, PLCB1, LNX1, FAM110A, ALS2CL, ASIC2, HEPACAM, F2RL3, SLC16A14, KCNS2, ODAD3, NOTUM, SOX10, IL1RAP, TMEM59L, IQSEC1, SLC22A4, IGF1, TOM1L2, ERBB3, PCDH15, ENPP2, CD53, FAM163B, ARRDC2, SHC3, NDRG2, TTLL3, DCDC2, SPARC, BBC3, CCDC88A, C2CD2, FCRL6, FGF12, ACOT7, LANCL3, LORICRIN, AHI1, CLDN11, EPCAM, INTU, INSYN2B, XKR4, ZDHHC2, PDZRN4, OSBPL1A, RNF152, SLITRK5, GSX1, TCF7L2, RNF112, SEC24D, FHDC1, LHFPL5, MERTK, ADGRA1, EGLN3, MICAL2, ADCY8, SLC41A2, PTH1R, FKBP1B, RAB40B, ARHGDIB, THRB, TIMP4, MRC2, GABRG2, TIMP3, ATP13A4, DIPK1C, NKX2-2, SLC25A23, CSMD1, ARHGAP22, ADAMTS9, EPB41L4B, ARHGAP6, ANKRD34B, AMZ1, ANGPT1, DLK2, APBA3, KCNK13, FRMPD1, AMIGO2, BMP7, ABCA9, ALDH9A1, FBLL1, SOBP, ACER2, TLE2, PGK1, EVI2A, TLCD4, COL3A1, STC2, RHOD, TMEM17, EDIL3, WNT7B, LHX6, HSPA9, ADAMTS8, MFSD8, ADCY7, VXN, TIGIT, GOLGA7B, MAN2A1, SULF1, LYPD3, AMER3, NR3C1, DNM3, TRPC4, CMPK2, TMEM130, NAPB, ZC2HC1C, DYNLT3, TMEM102, S100A11, PEX2, GLRA2, ATP1A2, CKMT1A, TDRD12, PABPC5, HACD2, PLXNC1, AKAP7, BNIP3, COLEC12, SYNC, GET1, TSPAN15, CAMK2B, CACNA1I, SLC6A2, KIZ, CLEC6A, FCGR3A, ITGA6, MCF2L2, PRKACB, RAB33B, NFE2L2, LRRC73, WDPCP, CNTN1, OXTR, CSMD3, THAP1, SYNGR3, MELTF, VCAM1, TRIB3, CADPS2, PLA2G7, PTPRJ, RBFOX1, SH3BP4, IGFBP4, ERC2, GPR22, ANGPT2, PRCP, KCNJ16, INPP4A, SH3D19, PKD1, CFAP221, FPR2, ERICH2, RIMBP3, CXXC4, LDB2, SPARCL1, TUBA4A, SEMA3C, PTN, HAS2, ITPRID1, LIMS2, PDE8B, TYROBP, DRD2, PARVA, DAG1, PTPRE, FAM43B, DEPTOR, GAS6, TRPM3, TNNC1, DOC2A, ZNF704, HMGCLL1, PPFIA4, MET, MCF2L, NT5C1A, ZFP36L2, CAMK1D, SLFN5, CD6, MBLAC2, SHFL, TMBIM1, SCG2, ACAN, GFRA1, LUZP2, FCGR2B, TF, KGD4, LRRC4C, VOPP1, RGSL1, SLC24A4, SCRG1, EEF1AKMT4, EGFR, ZAP70, KCNJ4, LPAR1, RIMS4, TRAPPC3L, CACNA1C, RNF125, ENPP1, KCNT2, HAVCR2, GRIA4, AK5, AQP4, NAV2, TMEFF2, NOTCH3, LYVE1, GABRA3, NWD2, LYPD6B, CRISPLD1, TSPAN7, DERA, ADCY1, TRPM2, MISP3, TMEM177, GPR153, CNTN3, RBM11, PID1, NXPH3, SLC8A1, TGFBR3, MXRA8, ZBBX, ADAMTSL3, LINGO4, SPRY4, RYR3, ATP2B1, LRRK2, COL26A1, PAK6, SSX2IP, SYT12, CDH10, DLEU7, PTGER2, LRRC3B, HNMT, TCEAL1, ATIC, PRUNE2, NTN1, VWC2L, DGKK, PCBD1, LYRM9, TMEM158, RNF175, DNAH1, CRIM1, TIPE3, PAMR1, AVPR1A, DNAJB2, MMP16, SYNM, BBS9, CHRNA3, ANKRD46, DAAM2, GLP1R, CDH9, BCAM, PIK3CD, PTK2B, ETNK2, PDIA2, CUL1, RPH3A, RGS9, RGS16, DNAJC6, SORL1, CA8, ANK1, RGS4, PPP1R1A, OSTF1, DCAF4, SYT2, KCND2, NUDT13, NDRG4, NECAB2, CRHR1, MEF2C, OLIG1, TEX15, YDJC, PALM3, LRRTM3, ARHGEF3, FAM163A, TRIM7, TMEM9B, GUCY1A1, SLC1A2, DGKB, TSC22D3, PMM1, FBXL2, PDGFA, MBP, SH3GL2, TRIM60, JAZF1, MAOA, CRHBP, SLC35D3, FNDC10, CTSO, EMP2, REV3L, SPRED1, NAAA, SLC30A4, GABRB3, CXCR4, STMN4, PCDH1, THSD7B, C1QTNF3, HTR6, PREPL, WNT2, SLC44A5, RIC3, SV2A, ZHX2, ZDBF2, MARCHF4, FAM124A, UBE2QL1, FADS3, FAT2, CREG2, SCN3A, SEPTIN14, MYRIP, SLFN13, CA11, EEA1, PDGFRA, REG4, DKK1, INPP4B, SPOCK2, EDAR, USP53, BAIAP3, HTR7, ATP5MC3, SLC15A2, ZNF804B, SLC27A2, KLF6, TMEM163, HDC, OLIG2, NDUFAF7, PDE9A, ZDHHC14, ANXA3, CUX2, SLC5A1, OSBPL6, DHRS3, PLPP4, GIPR, KRT19, ASIC4, SIAH2, BPHL, SLITRK4, PTH2R, HTR1A, CAT, TAB3, ADPRH, QPCT, PWWP3B, MAL, PCSK5, SNPH, WDFY1, ZRANB3, CNTNAP1, TSPAN12, KLHDC9, MYLIP, BTBD17, P4HA2, NMNAT2, PKDCC, NEBL, GPRIN2, UNC13C, HCN2, TDRKH, ARFGEF3, TOX, C1RL, COL9A1, SPATA20, PLP1, CHST11, GRIK3, NLRP1, MATN1, TRIM67, PTPN18, IFNGR2, IRX6, TMX4, LDHA, FGF10, RGS7, CDK6, KCNK12, ADGRB1, LYPD6, UGT8, LANCL2, KCNK9, SDC4, DUSP26, FADS6, KCTD18, SLC4A2, CUEDC1, DRC1, ADAMTS15, GNAZ, SLC23A2, CSMD2, GABRB2, LGR5, B3GNT2, SSC5D, C1QL2, GABBR1, ANKUB1, PSD2, LRFN5, AK4, B2M, IQSEC3, PCYT1A, DTNA, BTBD8, CPQ, CHRM1, SCN9A, SYT7, GPR137B, DUSP2, SULF2, SOWAHB, PLSCR4, CD83, LRRC8C, KCNA6, KCNH4, KCNV1, NRSN2, SDK1, CYP1B1, VSTM2A, DBX2, VGF, DIO2, GPC3, MOXD1, ANKDD1A, OSBPL3, CDK14, KCNJ3, PPP2R5A, IFT57, LGI1, SLC41A3, ADAP1, GRIN2C, ATXN1, TMEM74B, KIF6, PNOC, ZNF467, TMEM51, TTYH1, RASSF5, PRSS22, FXYD1, ADRA1A, ZFAND1, LYN, SLC68A1, OLAH, IL10RA, WDR31, DENND4B, ZNF25, SIL1, NCS1, TRIM47, OLFM1, ZDHHC22, TSPYL5, TMEM196, FOSL2, MYCBP2, SLC60A1, STMN2, KIRREL3, KSR1, PRKCE, MAP3K21, VPS50, EYA4, HHIP, TRHDE, KHDRBS2, SLC1A3, MLH3, MAML2, SRCIN1, GRM3, GRINA, VSTM2B, TMEM275, HSPB1, ABCA5, CLRN1, KCNS3, MIA3, LRTM2, MSTN, EPN2, STK17B, FGF1, CPNE8, SYNE1, CCK, CRYBG1, SYNDIG1L, OPRK1, NBEA, BBIP1, PLLP, CADM1, ADGRL3, CYTH4, CASTOR1, UST, NLN, ASS1, CADM2, HTRA1, PTPN5, RIT2, RAB3B, RGCC, FBLN5, COL12A1, STK32A, CHGB, ECRG4, PLPPR4, ZNF329, ST8SIA6, CAB39L, OCIAD2, PCDHA1, LAMP2, EHHADH, FAM181B, CAV2, ST6GAL2, IGSF21, RASAL1, STUM, VLDLR, GRM7, PDE7B, MARCHF11, OPRD1, RAMP1, GABRB1, PCSK1, NR2F6, PRIMA1, IRGC, SCN3B, RAB3IL1, SUCLA2, KIFC2, PHYH, PAX5, TKTL1, CACNG8, RUNX2, ITGB5, ABHD4, NKX1-2, SLC7A14, MANSC1, ATP8B1, AHNAK, ONECUT3, CNTN6, OSMR, LYNX1, TRPV2, GPR12, BCHE, SYT14, NCKAP1L, AKAP11, ANO5, SEMA3D, PLPP3, CCKBR, EYA1, DHX32, FRAS1, SEMA5B, LGMN, PARP10, PROX1, CALN1, ZCCHC24, SLC9A4, PMP22, GPR176, HDDC3, EEF1B2, TMEM117, DZANK1, APOD, ITGB8, SACS, CACNA1B, KCNJ10, CNKSR3, ZBTB47, NPAS2, CA3, MAGIX, LRFN2, FLT1, GSG1L, STPG4, ATP1B1, KCNQ4, SAMD9, ABHD11, SV2B, SYT10, SORCS3, CPNE2, CSPG5, PRICKLE2, SLCO1A2, HS3ST4, SPRN, ATP1B2, RIMS2, GATM, SLC6A11, LAMA5, TRNP1, FN3KRP, RDH12, RASGRF2, SLC6A9, UBASH3B, MSN, B3GAT2, SDR42E2, CD84, TRPM4, ITGA7, PRSS12, SAMD9L, TMEM176B, TTYH2, DDIT4L, GPR75, RFTN2, TRADD, GDPD2, SLC9A9, RNF128, RFPL3, NOS1, THBS1, ADRA2A, ZNF566, SERP2, GDNF, GPD2, TRPC5, SLC7A3, SSPN, GFRA2, BIN2, DOCK5, DUSP9, NTRK2, ATP8A1, RGS8, CTSC, EVA1C, TTLL13, ZFP42, B3GALT2, PRKCB, PNMA2, ADAMTS6, NT5E, ITPR2, SYK, SLC5A7, TCP11L1, EPHA6, NRP1, ENTPD3, EGR1, BCAN, COL8A1, UPP1, FUT1, NTN4, GGTA1, FBN1, IGFBP5, ITGAL, VSX1, CAPN1, SGMS1, TPPP, PSD, TIMD4, GABRA5, SLIT2, CERS4, RSPO3, AIG1, CAMKV, ANKRA2, FBXO2, ST6GALNAC5, RAB15, JAG1, CLMP, CAMK4, DYNC1I1, ZNF385B, CD82, IL13RA1, MT3, PCDH8, LHFPL3, NOTCH2, CACNB4, PIGL, TUB, MAPT, CCDC85A, RHOB, ADCY5, NTSR2, CHRM3, KCNK3, FIBCD1, ABLIM3, CHSY3, MFAP3L, HK1, SLC26A11, TBC1D8B, HTR1F, CCN3, DIPK1A, NXPH1, ADHFE1, ARHGAP20, NEXMIF, NEURL1, MYORG, DOCK9, DNAAF19, AP1G2, KNDC1, CCDC166, CHRNA7, CYP46A1, KLF9, ABHD3, SLITRK3, CHRM2, ITGA3, RLBP1, WDR17, TNC, SNAP25, PLCD3, LRRC3, COL14A1, GPR37L1, ERVFRD-1, PCDH11X, SMARCA2, BEAN1, EEF1A2, OMG, GNAT1, GRM5, ADAM11, GPR26, NMBR, NRG2, HACD4, SIDT2, DOK4, CD247, NGEF, TMEM240, COL5A3, ACADL, MS4A4A, RBP4, IGFBP7, EFHD2, IRF8, ALOX15, CACNG5, BCAS1, PLOD1, MAST2, LPL, SEMA4A, CACNG2, TNNT1, HIP1, KAZN, XYLT1, SLC16A6, CCDC169, C1QA, KCNB1, NRXN2, SLC9A2, KLF11, HAS1, KCNT1, LAMA1, CAMK2G, FAR2, GALNT9, HLA-DQA2, ZNF699, TAGLN, CHST1, CNTN4, GHR, RPP25, KCNC4, BAALC, ANOS1, SMIM17, RFLNB, UNC13A, RNF170, TRIM58, SLCO1C1, NRG3, HPSE, ARPP21, DKK3, MTUS2, ACSL4, DIRAS2, CD47, EPHX2, BMPER, CACNG3, SYTL5, TBX3, FAXDC2, COL6A3, PRKAR1B, L3HYPDH, BRINP3, NELL1

Column: 42003_2026_10802_MOESM9_ESM.xlsx-tsOSVZ_e37vse42_results-Unnamed_1
Genes (753): SMAD2, PLXNA4, CCDC186, TYMS, CDO1, SCUBE3, ADD2, PRKCE, TRMT6, KIDINS220, SLC7A3, SUCLA2, EHBP1, CDC27, PBK, FAM131C, YWHAB, ADCYAP1, CYGB, IGF2BP1, PHETA2, ATP5MC3, FGF14, DNAJC12, FKBP1B, FOXK2, PDE1C, GABRG3, ADCY1, GPR22, NTF3, DCC, FAM81A, AP2B1, RERG, CHST8, LRRC8B, FANCM, DNMT1, GRM8, PRSS12, MATN1, TENM1, UBE2S, SYT4, P4HA3, MRPS23, CLVS1, INPP5J, KCNK10, LRGUK, MAN2A1, GRM5, RUNX2, MCM6, GPR63, HNRNPAB, SUMO3, FADS6, NPTX2, EPHA5, DDA1, EPB41L3, VSIG10L, GNAZ, TRIM59, NLGN1, RNF152, PCDH19, EGFL6, ZBTB47, LRATD1, FIBCD1, DGKI, PLCXD2, GOT1, QRFPR, NDUFAF4, KLHL1, NPNT, SLC8A1, NR4A2, PATJ, TXNL4A, RSPO3, ELMOD1, DEUP1, GDAP2, ADAMTS2, HSPA5, FAXC, CNKSR2, GINS2, NMBR, CDH7, ACLY, SLC9A6, PRICKLE2, HMGA1, HHIP, SYT9, L1CAM, TENM4, KCNK9, SYT6, UNCX, SOBP, TLNRD1, OPRD1, NTNG2, WRNIP1, CRACDL, IMMT, CKMT1A, RTN4RL1, TAGLN3, PLEKHA8, SEPTIN6, STIMATE, FBXO7, CPNE6, EPHA7, SATB2, RHOV, IL1RAPL1, FAM216B, KCNG1, GPR27, TBR1, TP53BP1, FBXW7, GTF3A, KLC2, WDR47, KNL1, PCDH12, CSRNP2, RIMS2, RSPH4A, PCSK2, NR4A3, SIAH3, PREPL, OTULIN, QPCT, CEP290, GABRB3, TAF15, FOCAD, DPYD, KCNK12, ATXN7L3, DISP2, ELAPOR1, NEUROD1, DOK6, THAP9, MAS1, KCNIP4, VTI1B, BHLHE22, KIF26B, CCDC71L, SLC38A1, TLN2, CNTNAP4, SHISA6, SLC24A2, MBTPS2, EOMES, NTN4, ATP2B1, EPHA10, BASP1, NEFM, INA, TIGAR, ARMC8, GABRA1, SLC60A2, ITGA4, HECA, IGSF3, OXLD1, SCN2B, GAB2, MARCHF6, SOSTDC1, DOC2B, FAT4, PTDSS1, PRKAR1A, FASTKD2, DPYSL5, API5, NQO2, DUOX2, HAS1, ARPP21, CSNK1G3, IGSF21, TOMM70, DDX21, DPYSL2, MAB21L2, SNRNP27, GRIN2B, EIF5B, LRRC55, TUBA4A, ADRA2C, CNTN4, BACH2, NDUFS1, ITPRID1, NPTXR, ASB8, BDH1, ZDHHC22, HS3ST4, LHFPL5, DERL1, FAM163B, TRIM33, CTDP1, SLA, TRPC5, ELAVL2, SACS, CCDC18, LORICRIN, PNO1, RBM28, PCDHA1, ZC3H13, NOA1, CCDC32, CNTN5, PPME1, IER5, REV3L, ANKRD34A, GAP43, NDST4, POU3F1, FAR2, GOLM1, MTMR6, NALCN, HOOK1, LIN28B, TASOR2, CNTN2, HS3ST2, KLK5, KCNMB4, RUNX1T1, HECW1, BMAL2, BLOC1S3, CDKL2, SYP, PTK2B, HSPH1, RAB15, CENPF, BTBD3, MLLT3, MCTP1, ZYG11B, NGEF, SLC66A3, GPR12, UMPS, PPIL1, PLCXD3, TPD52L1, NHLH2, SCN3A, KCNK3, TRIM67, PHF20, CISD1, DIPK2A, ZCCHC12, ST8SIA6, ZNF697, GABRA3, CBLN2, TUSC3, CILP, ABCF1, CHL1, ATIC, IDNK, FSD1, CHRM1, ONECUT3, SLCO3A1, LMTK2, ACOT7, ZKSCAN1, ARHGAP11A, GLI1, NAPB, TSPYL5, SYT7, SV2B, ETF1, IL6ST, ARFGEF3, DRD1, PJA2, OXCT1, RAB3C, STX7, UGCG, VRK2, KIAA0825, SUMO1, TRIM68, SPSB4, RAB3IP, LRRN3, PACSIN1, SPIN1, URB2, ZNF385B, WNT2, OPRM1, PTPN5, KCNMA1, CHSY3, NUP155, PHYHIP, TEX15, ABCA13, KCNH3, PRKCB, PPP1R14C, RIC3, HS6ST3, BRCA2, CAB39, LRRC73, KCNF1, LRRC3, HMGCLL1, CPNE4, STYK1, ZNF804B, CSMD3, SETDB2, LRFN1, HIVEP2, SERPINI1, UBE2QL1, USP33, TMEM33, SYN3, HELLS, SLC39A3, DGAT2, TMEM74, ZNF804A, FAM43B, TLE5, GPR26, SULF1, RNF2, ETNK1, STXBP5L, WARS1, WNT4, SLC35B4, TMEFF1, RELN, AKT3, BTBD8, PAQR9, PRMT8, SLCO4A1, LMO3, NANS, RALA, XBP1, SYT3, ISOC1, GRM7, TES, HYCC1, RUNDC3B, VOPP1, SLC41A2, YWHAG, BLVRA, DPYSL3, CBLN1, NEXMIF, THBS4, CDC45, RABEP1, SLC6A7, PPM1L, UNC5C, HAPLN4, CAMK4, PGM2L1, PAK3, GABRA5, KLHL2, HPS6, CCDC66, LY6E, KCNV1, LGR5, LINGO2, ARL2, PRICKLE1, SLITRK1, TMEM275, RSL1D1, SYT10, MSH2, CACNA1E, LRP12, BRMS1L, ZBED4, FHL2, OSBPL5, XKR7, RASGEF1B, MAP1B, LRRTM3, PGAP1, CUL4B, SERP2, CIPC, PYGO1, FEZF2, ZNF398, CASP8AP2, SEMA3A, SLC39A6, VWC2L, CACNA2D3, CALN1, FEN1, VMA12, NETO2, OLAH, PLCL1, MTMR9, G3BP1, RPRM, TSHZ3, CHRM3, EYA1, STXBP6, TENM2, EPHA6, PRKACB, FUNDC2, PRRG3, PPP2R5E, WASF1, FZD3, DNM1L, TRPM3, TXNRD1, FAM13B, BRINP1, TIMM23, EXOSC6, PEG3, HS3ST5, RAB3B, PRSS23, NEUROD2, STMN2, DEPDC7, CRMP1, GSG1L, STUM, NWD2, REEP1, WDR72, GNAI3, NTS, CRIM1, MAP2K4, MDGA1, DCAF7, DUSP9, OLFML2B, RGMB, SLC16A7, PIK3R3, USP14, SEMA3C, TENM3, CAMSAP3, CCKBR, FAM8A1, MTMR7, FGF19, STRBP, CHST9, HOMER1, ADAMTSL1, NT5DC2, SPOUT1, PRDM8, AKAP9, LIPG, ISLR2, FAM169A, ERC2, DMRTA1, DNAH9, CDH9, FAM131B, DYNLL2, HSDL1, PCLO, SPACA1, MOGAT1, SRGAP1, DCLK1, PTPRO, MAP6, MACROH2A2, PLCB1, NYAP2, PRKAR1B, PTPRN2, SERPINE2, TRIM32, MRAP2, WDR12, SYNDIG1L, LIN7A, CDH18, SYNE1, AUTS2, KIF3C, LRFN5, XPR1, CALB1, PLPPR1, DTNB, ANK3, SCN9A, SPC25, PTCHD3, STAU2, SSTR2, STPG4, STOML1, CYRIA, SCN3B, LRTM3, ZNF641, PTCHD1, PTGER3, EPHB2, HSPA4, GNB1, RPA2, WDCP, HCN4, KIT, ZBTB12, PPM1E, AHCY, VXN, TFAP2D, CYP4X1, SF3B5, CNKSR3, GALNTL6, RGS4, MMD, DYNC1I1, HPGD, CD47, CREG2, CHORDC1, POLR2B, EPHB6, GLRA2, OPCML, MINDY3, SYT1, NFIB, SYN2, ARL5B, USP31, PDZD4, SLC1A6, PROKR2, CABP7, RNF168, HLA-DQA2, NDUFA6, EML1, MCF2L2, JAK2, MGARP, NEGR1, VMA21, SHISA2, DPH3, RNF182, MAPT, SSTR3, SYN1, RYR3, PKIA, RASGEF1A, FBLL1, SYNPO, KHDRBS2, POLDIP2, NELL1, GABRG2, SLC25A17, PLAG1, XKR4, HTR7, PAK2, INHBA, PAK5, CSTF1, MSTN, NSG2, PRKG1, KIAA0408, PDZD2, SKIL, NEUROD6, BCL2L1, FGF13, ARMC6, AGT, CADPS2, SLITRK5, AGTPBP1, NEUROD4, SLC17A6, ITPR1, KCNQ3, PALM3, NOLC1, PJA1, GOT2, ROBO1, OXTR, CXADR, NPTX1, FHOD3, IARS1, GFPT1, GNAL, TM2D2, KCND2, NGFR, VAT1, PAFAH1B2, NBEA, POSTN, PAPPA2, SERTM1, SEMA3D, LRRC59, DIRAS2, RIMS3, UQCC2, SHISAL1, BDNF, AKAP11, PDE1A, IGFBPL1, LRIF1, ZFYVE9, PRKCZ, KCNB2, HCRTR2, SULT4A1, CDK5R1, PWWP3B, ZFP42, DSC2, DNAAF10, GALNT17, DLG2, ATRNL1, GABBR2, NELL2, ZFP37, ATP9A, CIAPIN1, CNTNAP2, NOCT, NXPH4, STRIP1, PCDH11X, PCDHA7, NPAS2, KERA, NHLH1, PLXND1, CRHR1, SHB, MTHFD2, AP5B1, CASZ1, TMEM150C, FAM135B, SLC35D3, GLP1R, LSM4, SLC5A7, SDR16C5, FGF10, MFSD6, LRATD2, KCNH5, TMEM74B, GEN1, DAB1, APP, APLNR, FRZB, SSBP2, DOHH, CYP26B1, CNR1, DPP10, DNAJC6, CNTN1, KRT19, SERINC2, LHX9, AP3M2, ZFPM2, CNTN6, KLHL18, CTH, SLC20A1, SH3GL2, ENOX1, REPS1

Column: 42003_2026_10802_MOESM9_ESM.xlsx-tsOSVZ_e37vse42_results-Unnamed_11
Genes (1008): NIPAL3, EHHADH, FAHD2A, JAG1, CCR1, CRTC3, ADAMTS1, ZFYVE21, PRDM16, HTR3A, FAM234A, KCNJ10, PKIG, PGF, ELF1, UGP2, CRYM, NPEPL1, GNA12, LRRC18, PLOD1, C1QA, SLC29A3, ARHGAP30, CYP1B1, KLF15, MAVS, TIMP1, ADAMTS14, MGLL, GMPR, PIAS3, PARD3B, SPSB1, DDIT4L, COL5A3, ACSF2, EFNA1, SLC1A2, PARVA, EVA1C, PGGHG, MOXD1, MYT1, MYORG, ADGRD1, SNCAIP, CASKIN2, ABHD4, PRSS56, BRD8, SLC20A2, NID1, AOPEP, ID1, TIGIT, EDAR, LGMN, HEXD, HSPB8, CAT, PDE8A, LCP1, MAP6D1, ARHGAP29, BSCL2, IDH3G, SLC41A1, PRR32, FBXL7, PDP2, INKA2, KIFC2, DEPP1, SIRPA, FZD6, RBCK1, ITPR2, LRRC27, SOCS1, SASH3, CDC42EP1, ARHGEF3, EEF2K, KANK2, FREM2, PLA2G6, POMT2, HAVCR2, RASSF4, GUSB, DACT1, GLDN, BAALC, TRIL, KDM3A, NCF1, ART3, MYH9, HAUS4, VPS52, COL3A1, PON3, GLUL, CCL24, VCAM1, ANXA11, QSOX1, SDC2, GRAMD2B, CTSF, BCAS1, METAP1D, ANKRA2, HTRA3, PTPDC1, FERMT3, CMTM5, RAB34, ZNF385A, JAM3, CD82, PHGDH, ATP1B2, RBM5, SORL1, TINAGL1, TGFA, PDK4, DLL1, PARVG, TOX, ZNF467, CHKA, TTYH1, COL11A1, SALL1, PAFAH2, TFEB, SNED1, SEMA4A, CD84, ROM1, GLIS3, ANGPT2, SLC14A1, FAM181B, ABCC8, CD74, ATP6V1E2, PAMR1, GAMT, BICC1, WWTR1, TNFRSF14, ZBTB7B, CSPG5, IFTAP, ZNF37A, RAB31, CSAD, LCAT, IRX6, NCAN, KANK1, ATOH8, CSGALNACT1, TLR8, PLA1A, MRC2, CC2D2A, ABCD2, PLPP3, SLC15A4, NADSYN1, IRF5, RNF13, AQP9, LLGL1, CPQ, ZFP36L1, TCN2, SREBF1, PTTG1IP, PDGFB, DLX5, LGALS9, SYDE1, CD37, MMP14, KHDC4, NCKAP1L, RBM22, VASP, KIF19, KLHL5, DOCK2, RHOG, SARDH, LHFPL2, ATP10B, TTLL8, FAM117A, CTU2, NOTCH3, AJUBA, THUMPD2, SOX17, TMTC2, GRIK2, HPD, TINF2, PARP9, SETD9, IGSF11, PYGL, CSF1, DNAI1, RAC2, SLC13A5, WSCD1, ALOX5, DHX40, GBE1, ERF, TNC, CLU, ARID5A, SLC25A53, GPIHBP1, ZFC3H1, GALNT10, CHD1L, CA12, NHERF1, OGN, KCNN4, CHI3L1, RFX4, EFNB2, GLUD1, RADIL, PEPD, TNFSF8, ZNF474, BLNK, ARSK, PNP, KLF10, DNAJB2, BAG3, MID1IP1, STARD13, TRIT1, TCF7L1, RNASET2, CEP95, RARG, SUMF2, SAT1, TNFRSF17, PRODH, CPXM1, FGGY, EML6, MAML2, FCGR1A, MAP3K20, TNFRSF19, NDRG2, PTPRA, DMAC2, NPHP3, PLP1, SLC24A5, AEBP1, SLC7A8, TYRO3, NTAQ1, OSMR, GPAM, CBR3, SLC2A1, EPB41L2, GABBR1, TRIM9, ZHX2, GPX8, SLC17A8, POFUT3, FOXO3, DLX1, CREB3L4, TBX1, FIBP, CTSZ, SPART, SPARC, TNFRSF1A, LIF, MOB3B, RGS10, H6PD, TYROBP, RPE65, ITPRIPL2, RSRP1, TAL1, ANGPTL2, NR3C1, CSRP1, ABTB1, IFIH1, PLIN2, STK32C, ACTN1, TSPAN12, PRAG1, SLC25A18, PLS3, MAN1C1, CLDN11, MERTK, PMP22, S1PR3, SMOX, COL11A2, AFAP1L2, ALOX5AP, CERS2, ASAH1, ITGA2B, CHADL, NXN, HGF, ZNF395, DRC8, GM2A, PHYH, NTRK2, ARSB, ZNRF3, PINK1, GAS1, CNP, AOAH, TRPS1, SLC38A3, LUZP2, MICB, S1PR1, CROT, GABRA2, IQGAP2, EPHX2, ELP6, GPM6B, MBNL2, TLCD1, PRRX1, VEGFA, MAP3K1, CIART, DRC10, RAB7B, ABTB2, COL9A1, RANBP3L, PFKFB3, ROR1, B2M, S100A12, SLC2A12, MSI2, MS4A4A, CREB5, FKBP10, NCMAP, GHDC, TCIM, CITED4, IGFBP4, DGLUCY, EPB41L4A, NAALAD2, RAPGEFL1, PRG4, CHRNG, ARHGEF40, ITGBL1, DCAF11, USP45, FBXO8, MYH14, LRRC9, IL1B, TXNIP, HMG20B, IMPA2, VAX1, BNIP3, CST3, PER3, NFIA, LIMS2, RAMP1, IRF8, S100A13, TLR1, VEPH1, DUS2, MAGEB4, PGPEP1, INTU, IRF2, BTG2, PDGFRA, HSPB1, SGMS1, OLFML3, LFNG, PMP2, PLA2G3, CPT1A, GPX7, CD53, ENPP1, PLEKHG1, KLF2, TOMM40, GCA, FGF1, RNPEP, FAM221B, IRF2BP2, DRP2, F3, TTC21B, TLCD3A, TTC23, CREB3L2, LTBP3, DOCK5, STING1, TMT1A, PLD1, SLC4A4, SRPX, DGKA, EPHB4, ENPP2, KCNE4, EPHA2, ALDH9A1, LAMC1, PPIL3, CPAMD8, ECRG4, LENG8, GIMAP7, HK2, C1QL2, SLFN5, AQP5, GADD45A, C1QTNF3, PLA2G12A, ALPL, CARMIL1, CTHRC1, HPSE, CTU1, SNRNP70, HOPX, AHNAK, PLSCR1, RBP1, SOX13, SLC25A21, LRP4, MAL, NECTIN2, FGFR3, MAFF, CRB2, EEIG1, PSAP, P2RY6, ITPKB, TM6SF1, MRGPRE, DOCK1, PHKA1, CPLANE2, TRIM35, DNPH1, ARX, CXXC5, ETV4, SMOC1, TMEM88, RASD1, ADHFE1, ACER2, PPM1M, B3GLCT, YPEL4, RHOJ, ITGAL, ADARB2, OTUD7B, LITAF, ITGB4, IER2, VPS37B, GBP1, ACCSL, MT3, SLC24A4, CCDC8, SOX8, SLC9A9, SLCO2B1, SLC1A3, VSIR, PI16, DAP, IL11RA, MAPKAPK3, HSCB, SNX5, GMPR2, TSPAN15, S100A6, OLIG2, TNFRSF11B, SOX10, NINJ2, BMP7, KLF4, SPRY2, GPR137B, RLBP1, SP8, CDH20, TMEM132B, TMEM273, CX3CR1, SLCO1C1, BBS2, TAGLN2, ENTREP1, FSTL5, APPL2, DIPK1C, ELOVL2, HEPACAM, ANKFY1, SOX2, HNRNPL, SEPTIN2, DBI, MMP2, GNAT1, PUSL1, SEC16B, CTC1, MBD2, INPPL1, WIPF1, FADS1, BCAN, S100A7, OLIG1, CTNNA1, ARSA, ZBTB20, PTPN13, CNTFR, ARHGAP17, ABCD4, ADORA3, AIF1, INAVA, HR, SLC3A2, CHST14, RUBCNL, ASCL1, SLC16A12, TGFB1I1, UST, BEST1, APH1B, CYYR1, TRIM5, MTARC2, PLAT, PTPRC, GABRD, IRF3, OLFM2, TLN1, IRF1, SEMA5B, BCO1, INHBB, SEPTIN9, BMP2, NYNRIN, SLC15A2, NKX2-2, EDN1, ATP1A2, BMP4, CD86, ESR2, SLC25A29, ERVW-1, PSPH, PRKD2, CAVIN2, RIPOR3, ITGB5, NFKBIA, LAMB4, HHEX, RTL10, CA8, LAMP2, PLAAT3, GPRC5C, CFAP119, KLF9, DOCK6, CYBA, NOTCH2, TRIM16, SCD, TTYH2, STAB1, NPC2, TRIM56, FZD2, PDPN, LYN, LY86, ATP9B, GJA1, DLL3, PPDPF, RNF215, IGDCC4, GMPPA, APBB3, SLC39A1, PXDN, RELA, TP53I13, SLC4A2, PPT2, GALNT15, CRTAC1, PURA, HIGD1B, NT5E, MSN, MYLK3, EMID1, PLOD3, LGI4, IL6R, SP9, KAT2B, SHROOM4, SPI1, TMPRSS5, POLM, ARAF, NRBP2, PLA2R1, LACC1, COL6A1, DHRS3, PREX2, PODXL2, HEBP1, BRSK2, GATM, ABCA9, EEPD1, ZCCHC24, TJP2, HPS1, DUSP6, ID4, CSMD1, SLX4IP, CYTH4, NPL, COLEC12, TP53, AKNA, LPAR3, KCNQ4, TOM1L1, POU3F4, ADAM11, SDC4, PLSCR4, IGFBP3, PLEKHH3, VAMP5, SNX32, CUBN, OAF, MMP23B, MYRF, STK33, BMAL1, SRSF5, EDNRB, PPP1R3B, CHPT1, DAB2, POU2AF3, CFAP100, VWF, NAAA, CKB, HTRA1, RGS11, MTM1, MEF2D, NQO1, ADRB2, PRELID3A, SLC6A11, MTMR12, CD9, SAMD10, ITGA7, BCAM, LTBR, WDFY4, TSPAN33, SLC22A4, ANKRD37, ACYP2, MYO6, GDPD2, IL17B, TPP1, NPAS3, EFCAB7, CFAP74, GFAP, PROX1, TSC22D4, SNX3, ITM2C, TWSG1, QKI, ANGPT1, CATSPERG, SOX6, ETV5, SLC7A2, IL17RB, CSF1R, ARSG, NR1D2, LUC7L3, CLDN10, MFGE8, PXN, SPTBN5, SLC16A6, HES4, LRP5, PDLIM5, FCHSD1, PTPN14, ST8SIA5, GIMAP2, STX4, SLC2A8, MTR, ARL14, TNIP1, BTBD17, FUCA2, ROBO4, CDC14A, NOTCH4, EGLN3, CTNND1, P3H3, EGFL7, GAA, TIPE1, ADD3, AGPAT3, HCK, CD55, PTGES, ATOSB, NRARP, DDR1, SECISBP2, STC2, SMPD2, GAS2L1, PEAR1, PDGFRB, ANTXR1, S100A11, PLEKHG3, ABI3, SKAP2, TBX20, DDIT3, CCNL1, GRIN2C, PTPRZ1, TIMP3, ACP6, ADRA1A, PIK3IP1, S100A9, TNIP2, MEGF10, PPP1R3E, ILDR2, CACNA2D4, KCNA5, ITGAM, SLC8B1, SH3D19, TPPP2, ADPRH, TNFRSF1B, PHYKPL, NEK6, SELENOO, ACSS1, ALDH1L1, UGT8, OGT, ANOS1, AFG2A, GLT8D1, GSX1, LOC102724560, CTF1, RILPL2, FLI1, NFATC2, SNX1, EGR1, EGFR, ERAL1, BHLHE40, CHST3, ELP4, FA2H, GYG1, MAT2A, TREML1, PLEKHO2, CIMIP2B, TTC39C, SHARPIN, ARAP1, GPCPD1, CIB1, PDGFD, LCP2, HSPB6, LILRA6, TNK2, GLDC, ZBTB16, DDO, NFE2L2, ZFP36L2, ARHGAP12, EPAS1, NPY, SOX9, MAPK4, FZD4, CRB1, FLNC, DLX2, SPACA9, NEBL, SCPEP1, NR1D1, ACSL6, RGCC, SLC25A20, NEK7, MFSD1, VAMP3, FGFR2, COL4A1, ARHGAP42, C1orf56, TRIM47, CASTOR1, MXRA8, SH3GL3, CCN1, FNBP4, KCNN2, SEPTIN8, TMEM51, PTN, TTC29, RRAS, HBEGF, GPR146, ITGA9, LAMA1, CTSA, LMF2, LOXL3, DDIT4, P2RX4, SPATA6, ABHD3, MYO10, ATG7, IL4R, USP2, MMD2, UBA1, TMT1B, APBB1IP, EVI5, SAFB2, ATP13A4, NEIL1, NR2E1, ENPP6, BCL6B, P4HA1, CDK14, ETV1, PSORS1C2, NECAP2, CD99, PC, PKD2, SPAG17, PDGFRL, TTC8, ACADM, TMEM132C, RGS16, MECOM, FAM124A, BRINP2, GRN, DLL4, AP5Z1, PPP2R5A, GBGT1, ANXA5, C1QB, PXYLP1, PAQR8, SH3BP4, RASL12, ADGRG1, MFAP4, HADHB, DDB2, CACNG3, COX20, GLB1L, PEA15, TMBIM1, RARS2, CHD2, PXMP4, GSN, FJX1, ZNF512, RFTN2, PADI2, FBXO3, TLR4, AKAP12, SLC44A1, PSAT1, WIPI1, FCGR3A, METTL27, TSPO, PRR5L, HES1, OPTC, ENTPD3, EVC, COL6A2, RGS18

Column: 42003_2026_10802_MOESM10_ESM.xlsx-E38GZ_combined_r08_markers-Unnamed_0
Genes (869): BRINP1, PTPRO, SFPQ, GRIK2, CASK, FGFR2, AKT3, RACK1, DLG1, TRHDE, PCDH17, SV2A, SREK1, GRIP1, TMEFF2, KHDRBS3, SLC12A2, BCL11B, ZMIZ1, RNF152, TIAM2, SH3D19, RAB3C, SLC39A12, PPP2R2B, WDSUB1, SOBP, ELAVL2, BACH2, CXXC5, NREP, SLIT3, DYNC1H1, DNM3, DPYSL2, SCN3B, ZNF804B, CYP20A1, PPFIA2, SON, CCDC148, TAFA2, MSX1, FSTL1, RPS14, NFASC, FOXG1, GNG2, TMEM59L, PTPRZ1, SLC4A2, ABHD2, ZBTB11, DAAM1, RBMS1, RBFOX1, TUBB2A, KAT6B, PAM, SOX5, SLC13A4, DST, SYT1, AUTS2, PCSK1N, NFAT5, RGS7, SFRP1, ADARB2, SPTAN1, RTN4, PHLDA1, GRM3, CFAP43, FRAS1, AOPEP, NKAIN2, ECRG4, IL17D, COPG2, DHX9, DCX, DSCAML1, MTSS1, NCAN, DYNC2H1, LRRTM4, MEX3A, MAGI1, ZIC4, ROR1, KIAA1217, ZNF474, PIP5K1B, SYT13, KPNB1, ANXA5, EIF4G3, CLIC6, GNAI3, NRXN3, NTRK2, UBB, VCAN, ATP6AP1, LRP1B, CTNNA3, ERBB4, RNF38, ATRNL1, CRMP1, SETD5, TOP2B, PRKCE, SMARCA4, CDC42BPA, SPIN1, PTPN4, PRKG1, NETO2, CD47, KITLG, TBR1, AGPAT3, EIF3A, RBM26, LAG3, ERC2, RAB3GAP2, KIF5C, PPCS, LZTR1, PTPRG, FBXW7, SLC1A3, MRPS6, MYH10, NXN, TENM2, RPS25, CCDC88A, ATF2, NAALADL2, RUSC2, PACRG, FNIP1, KLHL2, IGFBPL1, SLC38A1, STAU2, MED13L, PCDH15, OCIAD1, SOX6, CCDC146, CGNL1, CKB, KCNE2, DPP10, FUS, MAP2K5, CA3, EPHA6, GPM6B, EXOC6B, LMO4, TRIM21, CD200, ERRFI1, IL1RAPL1, DNAH12, ZC3H12B, RFX3, EXOC4, ARID4B, MPPED1, PRICKLE2, SATB2, SPTBN1, CDH18, OLFM1, CPEB2, ATN1, RELN, PEA15, ARMH4, CCDC30, XKR6, GPC5, ATP1B1, EPHA5, ST8SIA2, HNRNPR, PBRM1, CSNK1A1, NME2, INA, MIB1, RASGEF1B, VEZT, UCHL1, TCAF1, SEMA6A, LUC7L3, RAI14, WLS, FGF14, PCDHA11, PTBP2, CERS6, SEZ6L, ASTN1, CXCR4, ITPR1, MYO5A, TCF12, EXOC5, CDH2, YTHDC1, R3HDM1, MRTFB, SPIRE1, MAML2, NECTIN3, CSRNP3, SNTG1, LIMCH1, TTC3, CACNA1C, NRAS, RHBDD2, NXPH1, NCALD, SOD1, SHISA6, KCND2, RNF220, EIF4A2, ADAM23, PCDHA12, TANC2, SERINC3, DLGAP2, PCDH10, MYT1L, SPAG16, CDC14A, RPN2, PDE1A, ROBO2, CACNA2D1, NCKAP5, FARP1, RPL34, NEFM, SSBP2, FAM171A2, KCNMA1, CA10, DYNLT5, NME7, CYP2E1, SPARCL1, PTPRA, LRRC9, RERE, CMIP, TP53BP1, USP45, TAFA1, SPATS2L, ENPP2, NFIA, CRACD, DOK6, ZFPM2, ST6GAL2, PLPPR3, APP, KCNH7, HNRNPA3, SLCO3A1, HS3ST4, TENM3, MAP4K4, DNAAF11, HDAC9, SMARCAL1, ANK2, ADGRB3, RPS3, CCT2, LRFN5, TENM1, NEK1, SCAMP1, PRLR, BMPR2, ATP6V0A1, RNF13, ESYT1, CELF4, XKR4, EFS, ATP8A1, SAMD12, RPS21, ITM2C, REEP1, ABTB3, NR3C2, PALM2AKAP2, DYNC1I1, ATE1, TNPO2, CPE, PLCL1, USP22, TSSC4, SYT11, PCNX1, DLG2, SYNE2, NEO1, NFS1, UNC5D, MSS51, PCBP3, LRRIQ1, NDUFV2, RSF1, AKAP6, OXR1, RUFY3, ASTN2, CADM2, CHD3, MAML1, CCDC141, ATP2A2, MARCKS, PRRC2B, SPARC, ZBTB20, ATXN1, DCC, NEBL, PLPPR1, NPM3, CHL1, STPG4, CFAP54, HECW1, WFIKKN2, ATP2B1, KHDRBS2, TTR, LPP, LHFPL3, KIDINS220, SLC35F1, NPEPPS, MAP4, JAZF1, MYCBP2, TRPM3, GALNT17, RFWD3, TCF4, GABBR2, TMEM132A, SNAP25, MAGED2, SYN3, LSAMP, ADGRL3, ZNF34, PGAP1, MACROD2, PARD3, XPNPEP2, AMFR, TXN, PCP4, MMP16, GNAO1, DYNC1I2, PCDH9, DSCC1, REEP5, TTC31, SLC38A11, MEST, SDK1, PPP2CA, ZEB2, KIF6, CALR, SCN3A, BRINP3, RBM47, ELAVL3, GALNT13, GRM5, KIF1B, RGS22, PHF12, RPL11, CACNG4, ERP29, DCLK2, ENOX1, NPTXR, CTNNA2, NCAM1, JPT1, EPHB1, STMN1, NECAB1, FRMD5, AHI1, CAB39L, PLCB1, NEUROD2, GRIA2, SLC38A12, COX4I1, B3GALT1, NUP54, SRCIN1, IGFBP7, HCN1, ZNF292, LHFPL6, FAT3, FRY, STMN2, PECAM1, CAMK4, GOLGB1, DNAI4, KALRN, ALDH16A1, PGM2L1, ANKRD17, DPYSL5, ADAMTSL3, TMED10, CTNND2, BHLHE22, PANX1, PLEKHG1, KCNQ3, RTN1, SHANK3, SRRM4, FHIT, SEC63, GHR, KIF21A, SRP9, CDKAL1, LUC7L2, DNAJC6, ANK3, LY6G6C, NRXN1, SBK1, YWHAG, NLGN4X, IPO11, DPYSL3, STRBP, ZNRF2, FRMD4B, FOXP2, SNAP91, NRCAM, RIMS2, SRGAP3, APOH, PPP1R9A, DIP2C, GOLM1, HNRNPAB, ADGB, ILF3, DCLK1, U2SURP, ZC3H13, CACNA1E, AP5M1, SCG3, CADPS, RALYL, L3MBTL4, GRM7, IFFO1, SPAG6, MAPT, KIF3A, NAV3, NSG2, ZFAND3, SYT12, SERINC1, MTURN, MED12L, ZNF804A, EDIL3, CALN1, MTUS2, HYDIN, KIAA0408, POU3F3, KIRREL2, NTRK3, BCL11A, AQP1, GPM6A, SUMO2, ANKS1B, FNBP1L, YWHAZ, ST8SIA4, GRIA1, FAXC, PCLO, CADM1, SNCA, BSG, CNR1, SORBS2, LRRC71, TUBB3, WWC1, AGAP1, NOVA1, MSRA, YWHAB, NBEA, FIGN, TOX, FAM168A, KIF1A, NEUROD6, KLF7, TBC1D9, NFIX, ACSL3, GMNC, LRRC7, PRDM5, NECAP2, SMYD3, MARCKSL1, ZBTB18, CXADR, COLEC12, GUCY1A2, TMOD3, AFF3, CCAR1, ZNF638, RYR3, MDGA2, GNB1, NELL1, DAW1, ESRRG, NFE2L1, CCND2, SLIT2, HMGCR, MSI2, MAP2, HTR2C, TIA1, ABLIM1, PTPRD, DACH1, FGF13, NPNT, NSG1, TSPAN13, SF3B2, KCNIP4, CSPP1, CADM4, LDLRAD4, ANKRD44, DBI, NEGR1, PSAP, GPC6, ELAVL4, SGCZ, PHACTR1, MAP3K13, DSCAM, GPC2, SLC16A12, MPPED2, GLIS3, CSPG5, SYBU, ZC3H10, FAF1, SETBP1, NCAPD2, CAMKMT, ARPP21, HNRNPDL, KCNQ5, SLC44A5, CLASP2, ISLR2, PTPRS, RTN3, VAPA, GABRB2, CNTN4, HDAC2, SNX2, CHSY3, CHD2, MARK3, CELSR2, STXBP1, CDK14, EHBP1, ITM2B, HIVEP2, NTNG1, PTMA, CLSTN1, SPATA17, PLXNA2, TSEN34, CBLB, MAGI3, PARD3B, PSIP1, FLVCR2, CRK, DNER, LEPR, DYRK1A, ZRANB2, CYRIA, FAT4, HNRNPA0, ADD1, PPIB, NHLH2, CAMK2N1, NPAS3, PCBP1, NLGN1, ARL15, SLC4A10, PRELID3B, NEDD4L, GABRG2, ACTB, RPL35A, EPHA4, SENP6, STMN4, LAPTM4B, ELMOD1, XPR1, KIF27, PALMD, RALGPS2, PLD3, STARD3, PRDM16, MLLT3, PRKACB, CTTNBP2, APC, PID1, SLC8A1, SCD5, SASH1, RSRP1, NRXN2, RORA, TNRC6B, TOMM40, DDX17, CADM3, FMNL2, PHIP, RPL13, TLE4, FGF12, EFNB2, KTN1, DIP2A, PBX1, SLC2A2, GTF2I, HP1BP3, RAB2A, TRIM2, EEF2, ZFHX3, PGRMC1, PDE4B, ADGRL2, BASP1, TUSC3, IGSF3, FRMD4A, SLC7A6, CDK5R1, RUNX1T1, CDH8, NCOR1, SSH2, ZBED6, KIFAP3, GRIA4, APLP2, MTCH1, CFL1, TMEFF1, SOX11, CSMD1, GNAS, BPNT1, GALNTL6, CLSTN2, FYN, PCYOX1, QKI, SCN2A, AHCYL2, NRP1, SYT4, FILIP1, AHCYL1, SULF1, PHACTR2, SPEF2, NTM, SC5D, MEIS2, KLC1, ROBO1, SPAG17, SEMA3B, ANTXR1, KCNB2, SH3GLB1, PDZD2, LRP6, GAP43, EPHA7, WWOX, CEP170, KLF12, CKAP5, MACROH2A1, CNTN1, PCSK2, PPP3CA, HBG1, TSC22D1, SRRM2, CCSER1, RANBP6, MAPRE2, TP73, GULP1, CFAP299, DNAH6, CEP350, DGKI, BTBD1, CNTNAP2, EPHA3, CST3, DTNA, INPP4B, MAF, KANSL1, MEF2C, TMEM108, THSD7A, LUZP2, PAK3, FLRT2, HS6ST3, CACHD1, SMC3, MAML3, NDFIP1, NDST4, DAB1, CCNI, DISP1, CSMD3, IGFBP2, SH3GL2, CHGB, NDRG4, PCDHA1, SYNE1, NR2F1, DPYD, TRIM22, SPRED1, HACD3, MT3, MAP1B, STXBP5L, KCNJ3, NIN, SHTN1, PDE4DIP, NCAM2, CAMK2D, DHDDS, SYT14, ST6GALNAC5, SLC17A6, ULK4, SPINT2, CAMTA1, VIM, TSPYL1, PLCB4, SMARCA2, SCN9A, VAT1L, FOXP1, NUCKS1, ATP6V0C, ARMC2, CTNNB1, NELL2, PEBP1, IDS, FXYD6, OPCML, SKA2, STARD13, NFIB, CNOT2, AGBL4, HS2ST1, DOCK3, RAD54B, ZNF704, TMEM98, SEPTIN11, PTN, CNTN5, YWHAQ, TNPO1, GRID2, TCF7L2, GFUS, ACTG1, GRIN2B, AKAP9
